Paper: PMC11745967
Source: Rummagene, which extracts columns of genes from supplementary tables. Genes are given as human symbols even where the study used another organism, and not in the table's order.

Column: mmc1.docx-0-Gene; mmc2.docx-0-Gene
Genes (12): ACAN ADAMTS4 ADAMTS5 COL2A1 COMP GAPDH MMP1 MMP13 SMAD4 SOX9 TNC VEGFA
